Paper: PMC12904376
Source: Rummagene, which extracts columns of genes from supplementary tables. Genes are given as human symbols even where the study used another organism, and not in the table's order.

Column: pone.0342465.s001.docx-0-Gene_symbol
Genes (39): ACVR1, ACVR1B, ACVR1C, ACVR2A, ACVR2B, AMH, BAMBI, BMPR1A, BMPR2, CDKN2B, CHRD, CREBBP, EP300, FBN1, FST, GDF7, HAMP, HJV, IGSF1, INHBA, INHBE, LEFTY2, LTBP1, MAPK3, NEO1, PPP2R1B, RGMB, ROCK1, RPS6KB1, SMAD6, SMAD7, SMAD9, SMURF1, SMURF2, TGFB2, TGFB3, THBS1, THSD4, ZFYVE9
